Paper: PMC12845351
Source: Rummagene, which extracts columns of genes from supplementary tables. Genes are given as human symbols even where the study used another organism, and not in the table's order.

Column: polymers-18-00179.nxml-Table_1-ID
Genes (5): C5, C2, C3, C4A, C6
